Paper: PMC8335898 (part 4 of 4)
Gene lists read by software from the paper's tables and supplementary files (Rummagene). Names were converted to human gene symbols, whatever the organism studied; row order is not kept.

Column: 12864_2021_7904_MOESM12_ESM.xlsx-up_Fts1_vs_Fs1-Unnamed_7; 12864_2021_7904_MOESM12_ESM.xlsx-up_Fts1_vs_Fs1-Unnamed_20
Genes (321): TRIR, NFIB, SSRP1, FKBP5, SUDS3, PPP2R5D, TAF8, DMXL2, VPS52, FOXM1, SFPQ, FAM3C, MTUS1, VCPIP1, MYH9, DRGX, GON7, SON, RSL1D1, NRIP1, HMGCS1, METTL21A, RPL17-C18orf32, RPS3A, SMAD5, ESCO1, ZNF148, NKTR, RPS11, SMIM14, FOXRED1, SERBP1, MTIF2, CLDND1, MECOM, PCF11, PAIP2, HIPK2, CCDC14, BRD4, STOX2, VCP, CCDC186, ZC3H18, MAST4, GIPC2, CDH18, GFPT1, TLCD1, RPL32, ADNP, GORAB, MYO1B, HNMT, DICER1, NDUFB10, CDC14B, BOD1L1, AASDHPPT, OR1G1, SLC46A2, CCSER2, MACF1, ANKRD12, ZNF786, CHD8, SMAP1, ATF7IP, H2AJ, GATA2, RASIP1, SPRY2, MYBBP1A, VTI1B, TENT5A, TNRC18, SF3B2, RABGAP1L, NUFIP2, THNSL1, RPL10A, GOLGA4, SUCO, TNRC6B, MTHFR, ZNF513, RNF146, GOLGA5, S100PBP, SAV1, MRPS28, RALBP1, DACT3, FEM1B, ZBTB18, KMT5B, CFDP1, SLC35B2, RTL1, CCDC182, PAF1, TLE5, PALS1, DNTTIP2, SIPA1L3, BRD2, FAM107A, ZFYVE16, SP3, UBTF, FBXL18, CASC3, INTS6L, H1-10, CSE1L, GOLPH3L, ATP5F1A, RPS17, KLHL24, SND1, MAPK8IP3, MGA, ZBTB38, RPL36AL, KRT2, KANSL1L, THUMPD2, NUCLEOLIN, TUBA1B, APTX, MT-ND1, TBX3, BTG2, RPL18, BCCIP, MSRA, YTHDF3, CLTC, BIRC3, RPL24, EDDM3B, RIOK3, SPZ1, SPTY2D1, SLFN14, RPL27, LUZP1, DYNLT2, RAB27A, RAI1, AFF1, UBXN1, HOXB6, MORF4L2, ZKSCAN1, DHX32, CDO1, ADAT1, RPS4X, PQBP1, LRATD2, MT-CO1, ARIH2, RESF1, IKZF2, P4HB, CLIC6, METTL15, BHLHA15, LIMA1, MRPL18, USP9X, SHCBP1L, SF1, NHLRC2, DIPK1A, TTF1, PRPS2, NDUFS1, NPL, CDK2AP2, BNIP3L, SOX9, BTAF1, RBM47, TMSB4X, BTG1, MATCAP2, TBL1XR1, AMOT, EDC3, SHROOM3, SERP1, NTNG1, PRKD3, THRAP3, WAPL, PJA2, PIK3R1, LDOC1, RRAGA, SREK1, PDCD4, ELOA, HDGF, TXNIP, YARS1, YTHDC1, RBMXL1, SRSF6, B4GAT1, CAMK2N1, SAT1, CHD9, CLINT1, COPA, CALR, SNTB1, GPN1, NR0B2, DUT, CEBPG, HOOK2, RPL7L1, NHSL3, SPDYC, CCND3, GRHL2, OGA, RPL8, PANK3, NUDT9, COG1, DCLRE1C, HYAL1, OR2C1, PIGC, PNRC2, AHCYL1, STAT5B, TNRC6A, NPEPPS, CYB5A, EPG5, EZR, PFN2, RPS26, BRD10, PNRC1, FOXO3, RBM12, BCR, ITSN2, SMC3, SLC25A6, ANKRD53, TSGA10, NOLC1, TAF7, RPLP2, ANKRD66, NPTN, SSR2, VEPH1, KCNV1, MUC15, KLF5, MIOS, RPS20, GATA3, INPPL1, RPAP2, ARHGEF2, NEMP1, TBC1D8, DCUN1D3, CSTB, GLTPD2, KRT8, ARL4A, PHACTR4, CALM1, MT-CO3, TMEM260, PTK6, NLGN1, ARCN1, MAGI1, ARID5B, GLA, RPS5, ZNF512B, ARHGAP5, SULT1C3, HNRNPA1, NUDT19, RPSA, VIRMA, MT-CO2, SLK, NOL8, EIF3A, ERCC6, PSD3, ELF5, WDR44, EHF, MAP3K4, SOCS4, NCOA5, TPT1, FAM120A, MSH6, LRFN2, SLAIN2, RBM6, SORD, TAB3, CAVIN1, HYPK, DSP

Column: 12864_2021_7904_MOESM12_ESM.xlsx-up_Fts1_vs_Fs1-Unnamed_13
Genes (26): RPS4X, RTL1, BOD1L1, NR0B2, WAPL, NTNG2, SOCS6, TUBA1A, CFDP1, ARHGEF2, KRT2, ZBTB18, TMSB4X, SAT1, GFPT1, LIMA1, RPSA, MAGI1, PBRM1, APTX, FOXO3, SON, INPPL1, BRD2, TPT1, SRSF6

Column: 12864_2021_7904_MOESM12_ESM.xlsx-up_Fts1_vs_Fs1-Unnamed_33
Genes (24): SON, NTNG2, SAT1, RPSA, KRT2, APTX, BRD2, ARHGEF2, BOD1L1, INPPL1, SOCS6, WAPL, CFDP1, GFPT1, LIMA1, TUBA1A, RPS4X, FOXO3, RTL1, PBRM1, SRSF6, ZBTB18, TPT1, MAGI1

Column: 12864_2021_7904_MOESM12_ESM.xlsx-down_Fts1_vs_Fs1-Unnamed_7; 12864_2021_7904_MOESM12_ESM.xlsx-down_Fts1_vs_Fs1-Unnamed_20
Genes (96): TMEM38A, TAGAP, RAB40B, AGAP3, OTOG, ACHE, ABCB7, LTBP4, CACNA1B, MRC2, PLPPR1, MPPED1, PLA2G4B, CHGA, LSP1, LAMP2, SELENOI, ADAM10, GABRA2, LAX1, GRB14, USP5, PXYLP1, SHISA7, ZNF770, ZSWIM9, NELFB, CINP, TMEM52B, ANO5, MOB3A, MATN2, TRIM3, GABBR1, RNF39, CFAP46, ICAM2, MRGBP, DCK, CLIC6, GIT1, OGFOD2, MUS81, TPBG, SSBP2, MBOAT7, WNT9A, HOXB13, DISP1, PRICKLE2, GNG10, ESF1, SHROOM1, SDCBP2, KRT1, SAMHD1, MAPK8IP2, GABRA3, TMEM182, RASIP1, APEH, NNT, IRF3, MRAS, ID1, CMKLR1, FOXE3, CNOT6L, EPN3, LMNB1, SLC35H1, CNRIP1, SNX12, DNAH17, GIPC1, B4GALNT4, ARSI, ZAP70, ELP5, RAD52, LMO1, CACNG8, CACNG7, MLLT6, METTL21C, ACOT12, FAM117A, KRT3, FOXA3, ANTXR1, CTSC, PABPN1, SSC5D, ACSL3, FIBCD1, CUL1

Column: 12864_2021_7904_MOESM12_ESM.xlsx-up_Fts2_vs_Fs2-Unnamed_7; 12864_2021_7904_MOESM12_ESM.xlsx-up_Fts2_vs_Fs2-Unnamed_20
Genes (1355): SHROOM3, PRRC1, TJP1, CYP19A1, PRPS2, FOXO3, PABPC1, MATCAP2, CLCN3, LIMCH1, REV3L, OXR1, KPNB1, SRPK2, DNAJB2, YPEL5, HMG20B, RBM15B, TCF7L2, NCOA3, S100A11, FEM1C, SYNRG, BUB1B, ZNF516, CEBPZOS, TSPYL2, EWSR1, SMG1, BMS1, NUMA1, KIAA1217, TRIM28, HOXB6, DAAM1, GNG12, AP1G1, CD52, NOL3, SH3BGRL, ATP23, RABEP2, CABLES2, DPF1, MGA, MINK1, ZHX1, EIF4G3, TTI2, HMGN2, HACL2, BAG4, NEURL1, IRS2, CEP295, RPS20, BNIP3L, SH3BP4, TENM2, GRK3, MED19, SUDS3, PRKAG2, TRPM7, PDCD4, FAM193A, EZH2, PHTF1, ATG16L2, BRWD1, PRKD3, EIF5A2, TPM3, TENT4B, CDK2AP2, CTSC, DICER1, CEP162, IGSF1, QSER1, MTHFR, LRATD2, BTAF1, MLLT11, CFL1, MPND, ITGB8, CCDC82, MRPL57, EXOG, EP400, KCMF1, BRD2, NWD2, TSLIG1, LYSMD3, ODC1, MTFR2, TRIM24, OGA, ARFGEF2, HORMAD2, BCL9, FLYWCH1, MAPK8IP3, MBD3, SLC25A5, FAM168A, WASHC3, ODAD4, RPS3, STXBP5L, PRR14L, SLK, USP10, UHMK1, TBATA, DAPK3, RPL36AL, IL16, NDUFB10, ZXDC, THRAP3, TIMM29, ZBTB18, BAZ1A, EPHX1, MAIP1, CCDC149, MSRA, CEP170B, H1-7, NR1H2, GPT2, UBE2H, MSRB1, DTWD2, CHMP5, OPA1, TATDN1, CARF, MXD3, SCAF4, KANSL1L, TXNIP, ZC3H12C, EIF3A, FASN, HMOX2, PFN2, RAB11FIP4, GPC3, PCDH1, SMARCC2, CAB39, PRR30, SBDS, CHD8, EPG5, NTNG1, DENND2D, EIF4A2, MCM2, DSP, ATP6V1C1, BRD9, PLCH1, PJA1, PIPOX, MTNAP1, MAML3, EHBP1, OS9, MARCHF2, NFKBIE, RAB3GAP1, TOB1, BARX2, VPS13D, CD47, RBM33, PSMD2, DCAF5, SIL1, TRIM36, SND1, GABARAP, ACTB, CCDC136, ERCC6, MBP, GATAD2A, GALK2, HNF1A, SORL1, EBF2, ZNF503, PYCR1, ZNF664, SMAD4, ABCE1, KLHL24, VPS52, ZBTB16, IKZF2, MAP3K9, GGN, CEBPG, EHMT1, RPL6, TAOK1, PPP1CB, RETREG2, SETD5, TPT1, MEIG1, SLC17A6, BRD7, CSDE1, IQGAP2, VAPB, ARHGAP24, SUCO, ZBTB7A, UBR5, HCFC2, PCM1, NTAQ1, FMOD, DNAJA4, NAT9, CAMK2N1, ZNF609, PRRC2C, GSG1, WTAP, CTNND1, TTC17, ANO1, BSDC1, DEFB127, TRIM10, NCOA7, NHERF1, CLTC, POLR3C, DCAF1, HIPK3, SEC61B, NOL10, CCND1, ESCO1, RC3H1, OAZ1, ZFR, ANGPT1, NDUFS5, INTS5, NSD3, ARID3B, CREG1, KRT74, RNF141, APBB2, PRPF40A, THRB, CHRNA3, WASL, CTBP1, TRIP12, UNC13B, LRRC8C, GSPT1, SENP7, PIERCE1, PSMA7, SKI, ITGA2B, SNAPIN, SORD, PRPF8, BHLHA15, CALM3, RAB27A, PML, EGLN1, ACBD6, KDM6B, PABPN1, WNK1, CYP7B1, ABCC1, EARS2, RPAP2, CTBP2, PSMC5, TPM1, H1-10, AR, LDOC1, SERPINB12, SPPL2B, PDS5A, SHANK2, NR4A3, PTK6, ACBD3, FAM32A, NEK11, SPZ1, RREB1, OSR1, BCAR1, JHY, WIPF2, TRIM23, MAP3K4, SATB1, CNOT1, HIPK2, NRIP1, MT-CYB, PLEKHF1, WSB2, ZYG11B, BAG5, PHF21A, ACACA, TNRC6B, SEC24A, TNRC18, MRPL49, CSTF2T, HDGFL2, MAGI1, PEG10, RSF1, AFF2, PARG, TBC1D2, FABP3, MOSPD1, BCL9L, GLA, MORF4L2, RPRD2, RBMXL1, MAML2, DNAL4, DIPK1B, SNX12, INO80D, LONP1, RAB1A, SCN5A, WAC, GNMT, LCP1, NUDT3, TMEM184C, BCLAF1, ENTPD5, AOX1, GINM1, HAPLN1, PHACTR4, SSX2IP, LGALS12, FN1, UBE2O, OGFR, CCDC42, PPP4R3B, CIRBP, SH3BGRL2, MT-ND1, MYO1D, ARHGAP5, SETX, TTLL5, DDX5, CAND1, OGFOD3, ANKRD12, SHOC2, PGK2, EIF4A1, LPP, NTAN1, CIPC, CRACD, PHLPP1, GSTA2, RCOR3, TAB3, JUP, HMGCS1, MRPS6, YTHDF3, AHCYL1, ACVR1B, ABCG8, ARFGEF3, SLC16A1, CCDC186, UQCRC2, RPS3A, RANBP2, EMX2, BICRAL, ZBTB20, RO60, ILRUN, ATP5F1A, DDX3X, SEC31A, GPX5, NRDE2, ELF5, TUBGCP3, MTIF2, SLC25A3, KAT6A, ANKRD28, TRIR, UBE2D3, KIAA0753, TMEM39A, BAZ1B, HOXB8, ZSCAN12, FAM184A, NEK1, TMEM260, APC, SSRP1, LPCAT1, IFT46, UBTD2, RPL13, ARID4B, FBXW11, PCF11, SLC38A11, VTI1B, NCOA6, GNAS, LIMA1, FRYL, CBX4, SLF1, TSSK4, DDX17, UBAP1, LMTK2, PAIP2, ARHGDIA, SAT1, AUTS2, SUMO1, ZNF652, C17orf75, EEF1B2, TSPYL1, ARHGAP32, RESF1, RPGRIP1L, NFATC1, PPFIBP2, CDV3, PJA2, MDC1, SUMO2, RHOA, RNF121, ZNF800, YBEY, PIN4, SECISBP2L, GOLGB1, DACT3, AMN1, EFCAB7, SLC15A4, NUP54, HNRNPH2, SUGP1, METTL25B, CDYL, EPS8, IER2, EFNB2, ARPC4, EZR, GATA3, ZNF629, VCF1, HAO2, PCOLCE, MTMR2, IQCE, TUBA1B, TAF7, RALBP1, FRAT1, KBTBD6, AFTPH, SMIM14, JMJD1C, MPHOSPH8, TAB2, BTBD9, USP53, TUT7, ZBTB38, TRAM1, NBR1, FBRS, CTNNB1, SFPQ, MYH14, RALGAPA2, HMGB4, EXO5, TRPS1, PALM2AKAP2, ERGIC2, FOXM1, TRAFD1, SF3B1, KLF10, HIRA, SLC45A4, CXCL2, TDRD9, SON, CRK, ZDHHC8, NFIX, WDR44, ARFGEF1, LAMTOR3, MT-CO2, SNX18, KRT8, TMSB4X, CFAP97, FOXA2, CREBBP, FAM193B, CAPRIN1, ZNF24, NSD1, MLEC, NKTR, SEC24D, GLYR1, EIF4A3, TOR1AIP2, SIRPB2, LNX2, LUZP1, SETD1A, NUFIP2, PRPF6, FBXO25, BLTP3B, ZMYM2, CHP1, PTMA, TBR1, SMG6, PDE4DIP, SIPA1L3, CCDC54, MPRIP, EPB41, LARP1, TUBB6, PHLDB2, USHBP1, DDO, YTHDF2, DYNC1H1, GPRASP1, ATP6V1G1, STOX2, ZNF106, DPP8, CLASP1, BRD1, SPTBN1, NFE2L2, TENM4, TBC1D14, SLC4A1AP, PANK3, ZFHX4, SLC39A7, UBQLN2, ZNF146, LRRC71, KLHDC3, EAF1, PAK1, H1-0, N4BP2, POU3F3, NRDC, NACC1, IGF1R, PLEKHA5, MYEF2, XPO6, P2RY11, NANS, KCNJ8, STK11, CST11, ALPK2, SRRM2, MAPK10, ELOVL1, CPEB4, AMOT, RPL10, ARK2N, MPP7, DNTTIP2, KLF5, UTP6, NUDT12, EPHX3, GON7, IP6K1, BTF3, CHD1, RTL1, BICD2, ERBIN, HSF2, CA6, NUCKS1, ERAP2, TNK2, EIF4E2, GAPDH, UBXN1, PNN, RNF146, ZCCHC2, YY1, TRIP11, H2AJ, FNDC11, ARL13B, TTC3, BID, PRMT2IP, FHIP1A, FBXO24, ZMYND11, RABEP1, ACTR1A, COX17, NASP, ELOA, MCL1, OSBP, HEATR6, USP1, ZNF513, RPL22, TSPAN6, DDR2, PHF3, C6orf132, ZNF7, RAC1, NKAIN2, HYPK, ADAT1, VTA1, RPL8, MYO10, SIKE1, RASGEF1C, NUCLEOLIN, SACK1H, CABIN1, GBF1, TSSK2, KIF3B, LZTS2, F12, ZNF362, GNE, GIGYF2, TBC1D8, KARS1, VPS13B, ARHGEF2, SMC3, PTBP3, PLCE1, AP2A2, ZFYVE16, PIP4K2B, TTC28, FAM120A, ZBED1, RELN, GIT1, PLPPR3, UBC, RLF, AFF1, ZBTB43, RBM6, TDRD7, SBNO1, PKIB, CBL, TTC33, CLIP1, MRTFB, CDPF1, ARL4C, XBP1, RPS6KC1, NOL8, SH2D5, ZFYVE1, TMSB10, ZFHX3, CBFA2T2, TBX2, PTPRG, GYS1, GATA2, FFAR2, FAM124A, NUDCD3, DDX20, SIN3A, SETD2, PPFIBP1, RPL10A, SLC25A6, HIVEP2, GPATCH1, CDK18, YEATS2, KMT5B, ARFGAP3, RSPH3, WBP2, BMPR2, CENPF, PTP4A2, ICE2, NPC2, SP3, NOX5, NPEPPS, MYRIP, CLIC6, RABGAP1L, ADD1, KIF21A, USF3, TRIM8, PPP6R3, H1-4, RAB2A, STARD7, BANF1, TUT4, TCERG1, RPSA, PLEKHG3, ARMH1, PTPN13, ZP4, PDE4A, DKKL1, RPS11, PIAS1, ATRX, PBXIP1, PSMA6, RPL7, FSIP2, MTUS1, FARP1, FBXO21, TEX50, REST, EXPH5, CDK13, CCDC28A, ST7L, KIF17, SMARCA2, ARCN1, BPTF, NF2, SUGP2, RPL5, TLCD1, CHD6, P4HB, SMAD5, DUT, SUPT7L, FITM1, DNAAF2, PKD2, STX17, HECTD4, KLHL21, ARL10, EP300, AASDH, TIAM2, PDIK1L, CCNE2, FAXDC2, MACF1, MAST4, KLHL32, MIB2, CRY2, POFUT4, FMN1, TP53BP2, HARS2, ATP6V1E1, KIAA1328, RBBP6, BCR, CETN1, NHLRC2, BICRA, C1orf21, USP7, TMEM185B, OTUD7A, ARID1B, WDR49, TOPBP1, MICAL3, HDAC1, BLTP1, SVIP, PIK3CB, CTTN, USP9X, ZNF644, COL14A1, COX11, KIDINS220, USP25, RASAL2, CCND3, ZKSCAN1, NFKBIA, DDI2, ZNHIT2, CHMP4B, WAPL, MFAP5, DNAH9, GLIS3, CTNNA1, RB1CC1, BZW1, ARF4, RILPL1, HOXB7, GPRIN3, SLC41A1, ZBTB40, PHRF1, DESI1, TARS1, ARIH2, H2AC6, YARS1, KDM2A, RYR3, ANKS1A, BTG1, SLC38A12, USP37, IDE, PPP1R3B, SP1, CCDC191, PPIB, SGO2, SFMBT1, AHCTF1, DLG1, TRIM56, MOB3C, TRIM37, EHF, RECQL, TLE1, AP3M1, KIF3C, IFIT2, TIGD7, PRM2, ELF2, MRPS34, TOMM70, CCAR1, DDX24, RPLP0, NUDT9, PGBD2, KIAA0513, RNF145, ZCWPW1, GEMIN5, NCOA1, ABR, SRSF6, CSNK1G3, WDR35, RBM12, ADCY2, IPO5, SHCBP1L, NOC3L, RRAGA, MYO1B, TMF1, CCDC18, FOXN3, SERPIND1, PRDM4, ITGA5, ZBTB4, TLE4, SNRNP200, VPS18, UBN1, VASH2, SLF2, LEPROT, SF3B2, ATE1, ARHGEF10L, RPL18, SEC23IP, DBI, MYBBP1A, GRM3, MARK2, FYCO1, DHX29, MSH6, THUMPD2, TBC1D10B, DENND2B, EIF1AD, RBBP7, DHX58, ELAVL2, FNDC3A, CLEC16A, ANKRD17, RPL35, KANK1, ALK, SCIMP, SHISA2, GFRA2, MYH9, SERP1, PAXIP1, DMRTA1, DDX6, ARHGAP29, DISC1, SOX9, IRF2BP2, ADD3, HUWE1, YLPM1, IRGQ, TCTN3, TERF2, INTS6L, SH3BGRL3, RPS6KA3, GPD2, HNRNPU, ACTL7A, ZNF512B, ACSS1, NCOA4, HSPA1L, MYCBPAP, MFF, AMBRA1, RPS15, CTSV, HSPA4L, DMXL1, UBQLN1, TOB2, ANKHD1, LATS1, ARHGAP12, CES3, OSBPL8, STAT5B, INPPL1, FEM1B, CLIC3, DIS3L2, DLG5, PTK2, THNSL1, ZCCHC17, FAM3C, SNTB1, KMT2C, SPTY2D1, RPL27, SLC16A14, HNRNPK, CSE1L, SIK2, ZNF276, WNK3, SPATA17, RPL32, VAT1, ETF1, JMY, RAI1, STK24, CCDC85C, PNRC1, INCENP, MTMR3, NOLC1, INO80E, ADAMTS6, BRINP3, SOS2, ZSWIM6, SLTM, NDUFS1, SAV1, CEMIP2, PCMTD1, SAMD8, PNRC2, GNAI2, COBLL1, SNX21, ABL1, MAP2K2, ACTN4, GALM, RRAS, ZRANB1, SF3A1, PRP4K, MTA2, CCDC93, HOOK2, ATOSA, FBXO39, BRD3, OTUD7B, BCS1L, UBL3, RPS26, UBFD1, YTHDC1, BORA, ACIN1, ZNF704, ACTG1, LYST, DDT, GIPC2, UBXN2A, MBNL2, TACC2, AUH, ZNF641, UCHL3, YME1L1, SETD1B, CREB3L1, UBE2G2, SREK1, MTCL2, YAP1, NDRG2, CHD9, CLINT1, HSPA5, SLC7A6OS, EIF5B, HSP90AA1, YBX3, SCML4, SSR2, GPBP1, CHD3, MVP, AKR1B1, USP43, COX6A1, RPS17, SF1, AFF4, TENT5A, USP4, SEC16A, CLUL1, NGRN, FKBP5, TAFA4, MRPL41, CCDC182, TRPC3, SPG11, UBB, SOX6, SPECC1, CDC42EP4, CFDP1, PALM3, PACSIN2, HSPA8, DDHD1, MPHOSPH9, PHF7, TOX4, LYAR, ANKRD11, USP40, RRAGC, NIN, RNASE12, POLR2G, H3-3A, HNRNPD, EDC3, MTRES1, TEX15, ZBTB48, IK, BBX, NUP50, EMC7, DNAJB1, STK40, ZNF316, AVIL, EHD1, CRYM, CALCOCO1, TAF3, PATJ, COIL, NCOA2, CALM1, ICA1, FAM20B, ASB14, CDKN1B, SMC1A, GOLGA5, LZTFL1, DHX32, BCCIP, DUSP1, EIF4EBP2, FLII, VEZT, ATF7IP, KDM4C, GARIN4, FAAP24, KIF27, RNF6, FBXO5, AHNAK, RRBP1, CALR, ARID2, PTP4A1, MIOS, PLEKHM3, WWC2, FANCD2, CTR9, GOLPH3L, PCBP1, MUC15, MBD1, METAP2, MTHFD2L, BICD1, RPRD1B, HIF1A, HNRNPA2B1, EPHA5, USH2A, DHX9, IFT22, PRRC2A, CDK12, CD151, RAB6A, RPL24, ZNF740, BHLHE40, DIDO1, OTC, CSTB, MKRN3, RNF216, CARNMT1, PPP2CA, CUL2, FNBP4, ZC2HC1C, KITLG, WDR6, ZC3H13, DNMBP, OGFOD1, PPM1D, S100PBP, IPO7, LRATD1, PIK3R1, PCNX1, TRAPPC12, MRPL17, FBXL18, CEP128, NCOA5, ZNF217, RGS4, SAFB, USP44, TRANK1, ESR1, PEX14, AVL9, SAMD4A, ARL4A, NFIB, ARID5B, CLDN20, MAGI3, DCUN1D1, HDGF, INTU, RLIM, FLVCR2, USP47, DSG2, IGFBP7, HSPD1, MNDA, OPTN, THOC2, FNDC3B, MAP3K1, PREPL, IQCF1, LRRIQ1, MAPKAP1, GOLGA3, USP6NL, CCNG1, HNRNPM, ATXN1, USP34, SHISA3, BAZ2B, NHSL1, CWF19L2, ZC3H11A, IFNLR1, AP1G2, LTN1, FBXW7, NR1D2, FBXO38, PPP4R3A, SMC4, KAT6B, SRSF4, STRBP, B4GAT1, MAP3K12, CYB5A, FRMD4B, ARID1A, ZNF407, VCP, HNRNPA1, HOXA7, ACTR2, MACC1, TLE5, AP2S1, TFPT, TBXAS1, PHF12, CDC37, RERE, UBE2V1, PCCB, YWHAB, USP36, PLEKHA6, AKAP4, MLXIP, NUP62, SLC35B2, FRS2, SERBP1, GRHL2, RRP1B, UBE2L3, EFHD2, CASC3, MRS2, ARMCX3, CASZ1, VIRMA, NUP210L, CDO1, SPMIP8, GPANK1, RPS4X, CCAR2, PRKAR2A, RBM47

Column: 12864_2021_7904_MOESM12_ESM.xlsx-up_Fts2_vs_Fs2-Unnamed_13
Genes (78): PTK2, SON, ZBTB18, ARHGEF2, DUSP1, NEURL1, MTFR2, BCAR1, CEP162, NCOA2, DAPK3, CFAP97, MMUT, HSPD1, DNAJB1, MINK1, FABP3, PRRC2C, MCM7, TUBA1A, NR1H2, NTNG2, KAT6B, ACTB, TRAFD1, WNK1, CIPC, INPPL1, RAB1B, PBRM1, TENM2, DHX58, RPSA, ANGPT1, DESI1, ZBED6, RPS4X, PSMC5, ICE2, TNK2, MB21D2, TMSB4X, WAPL, GAPDH, HMGN2, GPANK1, FOXO3, TPT1, CCDC179, NOC3L, BRD2, CIRBP, CFDP1, SMAD4, SRSF4, RPL22, MSRB1, CHD1, SAT1, PPP4R3B, RTL1, ESR1, CCAR2, STK11, SLF1, FFAR2, SRSF6, FOXN3, LIMA1, TENM4, PPP4R3A, CEP295, MAGI1, NCOA3, PTBP3, EWSR1, NWD2, FITM1

Column: 12864_2021_7904_MOESM12_ESM.xlsx-up_Fts2_vs_Fs2-Unnamed_33
Genes (73): TENM4, PBRM1, TNK2, CIRBP, SMAD4, KAT6B, PRRC2C, WNK1, ARHGEF2, MINK1, HSPD1, CFDP1, DHX58, TRAFD1, MTFR2, CFAP97, PTBP3, NWD2, ESR1, MSRB1, FOXO3, DUSP1, SLF1, DNAJB1, ZBED6, GAPDH, SON, FFAR2, STK11, PSMC5, CIPC, FITM1, SRSF6, NCOA2, NOC3L, NTNG2, RTL1, ATXN1, HMGN2, CEP162, GPANK1, CEP295, SAT1, NCOA3, WAPL, CCDC179, TENM2, PPP4R3B, PPP4R3A, DESI1, MB21D2, FOXN3, CCAR2, TPT1, RPS4X, ANGPT1, SRSF4, EWSR1, RPSA, ACTB, INPPL1, BRD2, RPL22, TUBA1A, NEURL1, CHD1, ZBTB18, MMUT, LIMA1, DAPK3, ICE2, MAGI1, RAB1B

Column: 12864_2021_7904_MOESM12_ESM.xlsx-down_Fts2_vs_Fs2-Unnamed_7; 12864_2021_7904_MOESM12_ESM.xlsx-down_Fts2_vs_Fs2-Unnamed_20
Genes (97): S1PR3, CRTC2, GABRA5, TMEM134, NPTXR, LMO1, PIM1, PDHA2, RASIP1, SLC23A2, KAT5, PSD2, NFATC4, ILF3, MUS81, CD37, HSPA4L, CUL1, ST3GAL4, IL16, MPPED1, SEPTIN12, CALB1, CAMTA1, B4GALNT4, MRM1, HTR6, CSTA, CAPN12, CTIF, LPCAT4, HABP4, GALNT10, TLR4, NELFB, P3H3, KRT1, TMEM59L, GAL3ST1, STARD8, EMP2, CNMD, CTXN3, PRR36, RRP8, PCYOX1, SSBP2, WDR44, SP4, TPCN1, CFLAR, YY1, GRK3, TNFAIP2, GNG10, ACOT12, UCP3, ACHE, MRC2, GRIK3, SHISA7, WARS2, MOB3A, PDE3A, PRPF3, RBPMS, CGNL1, FRAS1, C10orf71, GSPT2, RUNX3, CACNA1B, TRNP1, STRN4, AGXT2, ACAT2, ZNF536, GARIN3, TPRN, SLC13A4, RALY, CDH15, MARCHF10, JAG1, PRICKLE2, KIAA0930, EYA4, GUCY1A2, TMEM38A, PLXDC1, GRB14, OGFOD2, LYSMD2, GTPBP8, SRF, MTCL1, SNCB

Column: 12864_2021_7904_MOESM12_ESM.xlsx-up_Fts3_vs_Fs3-Unnamed_7; 12864_2021_7904_MOESM12_ESM.xlsx-up_Fts3_vs_Fs3-Unnamed_20
Genes (771): HDGF, MED19, SETBP1, ARK2N, HNRNPK, CSE1L, JMJD1C, LUZP1, HSPA4L, DRC4, SMARCA5, CDK12, FLOT1, CDK13, RAD54L, AP3M1, BHLHA15, FAM120A, PLCB3, RPAP2, PJA2, TADA2B, AKAP12, PATJ, BRD2, ZNF503, NEK4, AFF1, NUCLEOLIN, MRPL49, SLC25A28, MT-CO2, SETD2, ATXN2L, GPATCH2L, ARHGEF11, NCOR2, MT-CYB, PDCD4, CAVIN1, PLB1, ARID1A, TEX2, NEURL1, PABPN1, PHF13, EHF, UBALD2, C9orf78, AFF2, PNRC2, TTC4, OPTN, RABGAP1L, KANSL1L, PSME3, HMBS, TLE1, SPTBN1, GHRHR, RPL30, RPL27, CABS1, CDH1, AMOT, MYH14, GNAI2, IRF2BP2, ZNF513, RALBP1, NRIP1, H2AJ, LTAP1, IWS1, TRIP11, ACOT8, NCOA5, PCMTD1, EIF4G1, TRIM17, IGFBP5, HIPK3, ZPBP, SON, NFKBIE, NOL3, MSRB1, ARID5B, TOB2, MTHFD2L, MYBBP1A, SAMD4A, RPS26, LATS1, USP54, NOL7, YTHDF3, VEZF1, ARHGAP5, ARRB1, MED30, MIOS, TBX2, OS9, ABCE1, OLFM2, IPO7, MICAL3, FERMT1, PAPLN, BARX2, MORF4L2, SACK1F, KMT2E, LMO7, CD207, PRM2, MAGI3, MOSPD1, GINM1, IQCE, HSPA8, PSMA7, ARIH1, LMLN, TPT1, PPM1D, PIERCE1, SHROOM2, RBBP7, PGAP6, SF3A3, INTU, CCDC186, DBN1, KIAA0513, ZNF32, HMBOX1, OTULIN, MRTFB, REST, CAMK2N1, KLHL24, ALPK2, NFIA, LONP1, ATP5F1A, SNTB1, TOMM20, ACTR1A, CYB5A, USP9X, GNAS, FEN1, SC5D, YARS1, ELF5, LIMA1, TRIM22, RIF1, EP300, RESF1, MARK1, EVI5, NCOA7, SCG2, THOC2, THRAP3, FAM81B, ARL13B, RPL17-C18orf32, TLE3, WIPF2, SAFB2, GRK3, ARL4A, BTG1, PTP4A1, TCF20, ZC3H18, ALOX15, NHSL1, PPP4R2, PRSS54, VPS52, TJP1, BMP4, EMG1, ABR, ZBTB34, ANGPT1, WAPL, HIF1AN, PPP2R1A, HIF1A, LAX1, EDDM3B, KCMF1, SHROOM3, SLC12A2, TLE5, MRPL18, MTMR3, PRRC2B, CDH11, PPP1R3B, B4GAT1, NFIC, RNF145, H3-3A, VCP, CCDC136, CALCOCO1, SMC3, GIPC2, PDE4A, YPEL5, RPL35, GPR63, MARF1, SHANK2, PRM3, RANBP1, NUP62, APC, DDIT4, PRPS2, NACC1, SPCS3, TMEM260, EPG5, NSD3, EIF5B, DISC1, MFF, SBNO1, CHD1, ANKHD1, ZFYVE16, ZDHHC15, RHOA, ADAMTS4, ZFYVE1, GAPDH, BEX4, PDE4DIP, CLK4, NKTR, CPA6, PJA1, RRAGD, RBM46, TMEM184C, SCAF11, FKBP4, LATS2, MFN2, BCLAF1, TRPM7, PTPN21, HOXB6, PPP4R3A, SRRM2, SPART, NFIX, WBP1L, SCRT1, CRK, RPLP0, TET2, BRAP, PNMA1, MYO1B, ZHX1, HOOK2, FMOD, CLIC3, SPZ1, NOLC1, RPS4X, PAK3, SFPQ, C16orf46, INCENP, ARHGAP32, RNF19A, BMP2K, MLEC, MTUS1, PARG, TUT7, CACNA1A, PCDH1, RPL10A, RPL10, RALGPS2, MEGF9, LARP1B, DEF8, UBB, SKI, SHISA2, CFAP418, SLC17A6, EGFL6, C4BPA, ARHGAP35, DMXL2, ARHGEF2, FTL, HNRNPA2B1, GATA2, SYNRG, CCK, GPRIN3, ZBTB38, SLAIN2, TMSB10, GBF1, BZW1, CHD9, CHD8, RBM15B, FAM193A, RBBP6, NACAD, ZNF740, DNTTIP2, DDI2, ARIH2, BCCIP, BNIP5, DDX3X, COX7A1, SLTM, TAB3, PHLPP1, KLHL6, LURAP1, MTIF2, SERBP1, SLC45A4, CCND3, LCP1, HOXD3, RPL5, PNRC1, USF3, BRD4, HEATR6, CPEB2, KANK4, CFAP77, CNPY3, COBLL1, FOXJ3, ABCG2, SHC1, PRPF3, CTNND1, TTLL7, BRAF, AR, SAMD12, ARSB, SRPK1, ARMCX4, RPS5, AHNAK, SEC31A, UBN1, CSRNP1, EMC8, ALDH3A2, YWHAQ, EEF1B2, SLC25A6, MYNN, KIAA1614, FLII, ZBTB7A, RNF121, SNX18, PPP1R12B, NCOA4, STAT5B, CHAT, SOX9, YWHAB, FLVCR2, BNIP3L, WDR44, P4HB, TRIM8, FYRD1, SALL3, ARFIP1, NPEPPS, MAST4, FOXO3, KAT6B, TMTC3, BCAS1, OAZ1, HSPD1, CEP350, TEX50, H1-10, GLA, PPP1R9A, KLHL28, ZKSCAN1, PHIP, TBC1D10B, FRYL, HNRNPA1, CDK2AP2, FAM32A, DDX6, NEB, DNAJB2, MANEAL, VTI1B, ATP6AP1, MBTPS1, PLPPR3, BCL9, ZSWIM7, DCAF6, MRPS34, SORD, ZC3H11A, PPP2R5D, TRIM72, USF1, DEF6, ZNF383, TNRC18, CTNNB1, MDC1, IDH2, RPS6KA3, LIPI, SMIM14, RAI1, RAB7A, ZNF853, DICER1, ITSN2, SATB1, MINK1, ZNF488, RAD9A, UBXN1, DENND2D, CLINT1, OGFR, PRR14L, NDRG2, NCOR1, TRAM1, DIPK1A, NPC2, ADD3, NRDE2, SERP1, SLC16A1, KIAA1217, LDOC1, MTA2, CD47, CREBRF, TSC22D4, UBE3C, TENT5A, DIDO1, ABCF1, DDX3Y, TPM1, FMO4, FSD1L, AGFG1, TRAFD1, AP1G1, USP6NL, TAB2, DHCR7, ENOPH1, BSDC1, ACBD3, FOSL1, SMG6, RIBC1, MBNL2, BBX, GARIN2, ODC1, C9orf152, ZSCAN12, C19orf44, TRIM37, HNRNPA3, BCR, SETD5, TLCD1, SMARCE1, SP1, RNGTT, SAT1, SIK3, MICOS13, SRSF4, COL14A1, ANKRD17, AFDN, BRD3, BCORL1, MAPK10, PLEKHG3, NCOA2, FAM161B, MLLT11, AHR, ELOA, TNRC6A, VIRMA, HDAC1, H2AC20, GON7, FBXO24, ATE1, ACTL7A, MYO6, HECTD4, TRIM50, CST11, ESCO1, NFE2L2, GCN1, ARMCX3, PABPC1, SIM1, ELMO1, FAM161A, TACC2, C6orf132, BICD2, COX11, GOSR1, SLK, SPEN, TOLLIP, SF3B2, RPSA, TPM3, CEP68, CHD3, BTF3, DLG5, SLC46A2, SIPA1L3, PLCXD3, RPL38, SUCO, AMN1, TEX10, CES3, NUCKS1, RPS11, CTBP2, RPL18, GPANK1, SSR2, DUSP16, TBC1D14, ZBTB18, GATA3, DACT3, SECISBP2L, GOLPH3L, ERAP2, TRIM36, TAF7, MAPK8IP3, NHSL3, PIK3AP1, GSTCD, XBP1, S100PBP, USP40, METTL25B, GOLGA5, MZT1, NUFIP2, LNX2, HMGCS1, UBE2V1, KIAA1328, ZNF618, CNST, GARIN4, MSH6, AUH, HIRA, PLEKHB2, ACTG1, LRATD1, EIF2S2, ASB8, PIK3CB, HOXD8, NUMA1, UBE2D3, IQCH, IFT46, SSRP1, METAP2, SH3BGRL, SETD1A, WAC, NDUFB10, PRRC2C, DLGAP3, MYH9, ELF2, CEBPG, EDC3, PUF60, RTL5, SETD1B, DHX16, KLRB1, ATG16L2, SNRNP35, POU3F3, HECTD1, AUTS2, EIF3A, HSPA5, EMX2, IRF5, SRRM1, RPL6, TRIM27, SUGP1, ARCN1, EXOC5, SLC7A6OS, MIA3, PTMA, RO60, MT-CO1, DHX32, H1-0, VPS37C, OTUD7B, MAML2, CEP85, GSE1, PRKD3, WDR83, SLC25A3, SHOC2, WDR12, MBD2, RPS3A, KBTBD6, C1orf21, AGPS, SH3BP4, ACBD6, TNP2, HYLS1, LRATD2, FAM20B, NUP50, PLSCR5, MPP7, RSPH3, PIK3R1, RCOR1, MFHAS1, MAPKAP1, MON1B, RDH16, SS18, CSDE1, FAM177A1, MPHOSPH8, RAD18, CCDC85C, ARF4, GRHL2, CDO1, FKBP5, RPS17, TDRD9, APAF1, GZF1, LIMD1, FBXW7, PTBP3, MISP3, PRKAG2, NFIB, CYB5B, RAC1, ZFHX4, PPP1R10, SF3B1, FAM120C, PTK6, ZBTB20, UBE2G1, MAIP1, IRGQ, RELN, RPL36AL, MARK2, ZNF629, HYPK, LYSMD3, TBX3, EXOG, PANK3, TLE4, AGBL2, PACSIN2, TRRAP, SLC41A1, SYVN1, ZNF205, KLF5, H1-7, ZBTB11, PHF3, ZC3H12C, ELAVL1, HMG20B, COX7C, PPP2R3A, FHIP1A, DAAM2, EIF1, SLC35B2, ATP10B, SMAD5, STX17, NFATC1, TNPO1, SMG1, ARHGEF10L, RANBP3, MPHOSPH9, ARHGAP29, ZNF217, S100A11, TAOK1, LNX1, CTDSPL2, NAT9, MATCAP2, SCYL2, HMGB4, ERBIN, SMC1A, CSPG5, GDI2, KMT5B, NR1I2, PAIP2

Column: 12864_2021_7904_MOESM12_ESM.xlsx-up_Fts3_vs_Fs3-Unnamed_33
Genes (42): NEURL1, ZBTB18, MSRB1, FOXO3, RPS4X, GCN1, PPP4R3A, LIMA1, PRRC2C, ARHGEF2, ANGPT1, GAPDH, SMARCA5, MINK1, BRD2, EIF4G1, CHD1, KMT2E, HSPD1, ABCG2, ZBED6, DHX16, SAT1, GPANK1, GSE1, TRIM50, RPSA, TPT1, SCAF11, KAT6B, SON, NR1I2, OTULIN, SRSF4, TRAFD1, PBRM1, CNPY3, ACTB, NCOA2, DDX3Y, PTBP3, WAPL

Column: 12864_2021_7904_MOESM12_ESM.xlsx-down_Fts3_vs_Fs3-Unnamed_7; 12864_2021_7904_MOESM12_ESM.xlsx-down_Fts3_vs_Fs3-Unnamed_20
Genes (113): PDE3A, TUBGCP2, TRIM3, IVNS1ABP, TM4SF1, TBX5, PALM2AKAP2, CAMTA1, CENPI, MAPRE3, GARIN3, LRP4, ARL5A, DNASE1, NELFB, IFFO2, ACTG1, AGBL2, LAMP1, ZC3H8, SP4, MOSPD3, ORC5, RSPH6A, PLD2, LMO1, PIGQ, SEC11C, TUBB4B, SSBP2, FAM124B, SASH3, GRINA, RAG1, DONSON, REST, TMEM59L, COLGALT1, ZIC5, NNT, GPD2, AHSG, PPP1R26, CAVIN4, HMGB2, CLDN11, MUS81, APOB, PHB1, LHX5, TBC1D10C, MRC2, TRPA1, PRR36, SCART1, DDX46, PSMB3, ZKSCAN8, PEAK1, TJAP1, TOR1AIP2, CNOT6L, DPYS, SDCBP2, B4GALNT4, NUMA1, DLGAP3, KIDINS220, BICD1, HAND1, ADGRL1, ANKRD34B, TSLIG1, GPRC6A, ACAT2, SERHL2, PSMD5, ARHGAP18, FAM117A, POLR2B, NHSL1, CD2BP2, ZBED8L, DNAH17, FREM2, SHISA7, WDR6, CHML, METTL21C, ACOT12, GNG10, MTMR14, ICAM2, TSPAN3, LYSMD2, TTYH3, CCDC8, NLRP6, PAX7, TEKT5, TIMM44, TBC1D20, CTC1, TNFRSF9, RAG2, FKBP3, ZHX2, SFXN4, C2orf80, BPNT2, GOLIM4, PLXDC1, NR5A1

Column: 12864_2021_7904_MOESM5_ESM.docx-0-Gene_Name
Caption: increased and decreased m6A peaks in Fts are listed in Table S3 and Table **S4**  Additional file 5: Table S4. Genes containing the top ten hypo-methylated peaks in boar Fts compared with Fs
Genes (8): LRP11, CCDC22, TPRN, FRS3, B4GALNT4, CILP, PRSS21, TAF5L
